Gene lists read by software from the paper's tables and supplementary files (Rummagene). Names were converted to human gene symbols, whatever the organism studied; row order is not kept.

Genes (225): ABCC5, ACAP3, ACTR3B, ADAMTS3, ADCY1, ADCY9, AJAP1, AKAP5, ANKRD33B, ANO3, ANXA6, AP1S1, ARG2, ARHGEF17, ARK2C, ASAP2, ATP2B1, ATXN1, B3GALT2, BAIAP2, BMAL1, BRINP1, BSPRY, C1QTNF4, CA12, CABP1, CACNA1A, CACNA2D3, CACNB1, CACNB2, CACNG8, CALB1, CALY, CAMK1D, CAMK1G, CAMK2B, CAMK4, CAMKK1, CAMKK2, CAMKV, CAMTA2, CBFA2T3, CBX6, CCDC3, CDC40, CHGB, CHRM3, CNIH2, CNKSR2, CPLX2, CPNE4, CPNE5, CRACDL, CTXN1, DDN, DGAT2, DGKB, DGKH, DGKI, DGKZ, DKK3, DLGAP1, DNAJA4, DOC2B, DUSP6, EFNA3, EFNB2, EFNB3, EGR1, EGR3, EHMT2, ENC1, EPHA10, EPHA4, EPHA7, EPHB1, EPHB6, ETV1, FAM131A, FAM78B, FAR2, FARS2, FAT3, FBXL16, FXYD7, GABRA5, GABRD, GALNT17, GJD3, GLT8D2, GPR63, GRIA1, GRIN2A, GSKIP, H2AZ1, HOMER1, HPCA, HRH2, HRH3, HS3ST4, HSPBP1, HSPH1, HTR2A, HTR4, IDH3A, INHBA, INKA2, ITPKA, JPH1, KALRN, KCNH3, KCNIP2, KCNJ4, KCNK4, KCNQ3, KCTD4, KLHL2, LAMP5, LIN7B, LMO4, LPL, LRRC10B, LRRC20, LRRTM4, LYNX1, LZTS3, MAN1A1, MAST3, MATK, MCTP1, MEF2D, MICAL2, MINK1, MN1, MPP7, MRTFB, MYPOP, NCS1, NDST3, NDUFB10, NECAB2, NEFL, NEFM, NETO1, NOL4, NOS1, NPTX1, NTRK3, OLFM1, ORAI2, OSBPL10, OTOF, PARM1, PCDH20, PDE2A, PDZD2, PEG10, PENK, PLEKHA2, PLK2, PLXNA2, PPFIA4, PPP1R1A, PPP4R4, PRKCB, PRKCD, PRMT8, PSD, PTGES3L, PTPRN2, RAB15, RAB26, RASD2, RASGEF1A, RASGRP1, REM2, RERG, RGS14, RGS4, RNF128, RPS6KA3, RXRG, SCN3B, SHANK2, SIMC1, SIPA1L1, SLC24A2, SLC35F3, SLC60A1, SLC8A1, SLIT2, SLITRK2, SLITRK4, SNAP91, SORCS3, SOWAHA, SPHKAP, SPTB, SSTR2, ST6GALNAC5, STRIP2, STXBP5L, STXBP6, SV2C, SYNE1, SYT12, SYT16, SYT5, TAMALIN, TESC, TIAM1, TMEM121B, TMEM158, TOMM34, TRANK1, TRHDE, TRIM71, TRIM9, TTLL11, WASF1, WDR13, WNT10B, YPEL1, ZNF365, ZNF804A
Column: 41598_2018_28185_MOESM2_ESM.xlsx-S3-Unnamed_10
Caption: microarray analysis in the prefrontal cortex, the striatum, the hippocampus and the cerebellum of N**1**  Supplementary Tables S1-S6

Genes (60): ADRA1D, ALOX12B, ANKRD33B, ANKRD34A, ARC, ARPP19, ATP2B2, BAALC, C9orf50, CAMKK2, CATSPERZ, CCDC28B, CCKBR, CINP, CRHBP, DIRAS2, EPHA10, ETV5, FAM131B, GABRD, GOLT1A, GPD1, GPRC5C, GRIN2A, GSG1L, HECW2, HIPK4, HR, HUNK, KCNH3, KCNH4, KCNJ9, KCNK4, LINGO1, MAP6D1, MAS1, NELL1, NPY, NREP, NRN1, NTN5, OTOF, P2RX6, PAK1, PPME1, PRMT8, PTPN3, PTPRH, QRFPR, RASL10A, RGS11, RIMS1, RPH3A, SST, STAC2, SYT12, TMEM229B, TTL, VSNL1, ZNF496
Column: 41598_2018_28185_MOESM2_ESM.xlsx-S3-Unnamed_19
Caption: microarray analysis in the prefrontal cortex, the striatum, the hippocampus and the cerebellum of N**1**  Supplementary Tables S1-S6

Paper: PMC6028428
